Paper: PMC11675992
Gene lists read by software from the paper's tables and supplementary files (Rummagene). Names were converted to human gene symbols, whatever the organism studied; row order is not kept.

Column: genes-15-01553.nxml-Table_4-Gene
Genes (6): ALDH7A1 ZNF23 ZNF608 ZNF609 ZNF610 ZNF611
